Gene lists read by software from the paper's tables and supplementary files (Rummagene). Names were converted to human gene symbols, whatever the organism studied; row order is not kept.

Genes (15): USP28, USP5, USP8, USP20, OTUB1, USP29, USP7, OTUD5, USP4, USP1, USP10, USP11, USP24, USP9X, UCHL5
Column: fgene-07-00133.nxml--DUB
Caption: Table **2**  Deubiquitylating enzymes associated with DNA damage responses (DDR)USP1USP2aUSP4USP5USP7USP8USP9XUSP10USP11USP20USP24USP28USP29UCH-L5OTUB1OTUD5Rpn11

Paper: PMC4963401
